Paper: PMC8917624 (part 2 of 2)
Source: Rummagene, which extracts columns of genes from supplementary tables. Genes are given as human symbols even where the study used another organism, and not in the table's order.

Column: 13287_2022_2792_MOESM4_ESM.xlsx-OS_specific-Supplementary_Table_3_Significantly_differentially_expressed_circRNA_genes_in_induced_BMSCs_from_RiboMinusRNase_R_data
Genes (601): ABCA8 ABCB9 ABCC4 ABCC9 ABCD2 ABLIM3 ABTB2 ACACB ACER2 ACER3 ACSF2 ACVRL1 ADAMTS5 ADAMTS7 ADAMTS9 ADAMTSL1 ADGRD1 AEBP1 AFF1 AGFG2 AHNAK AKAP1 AKAP12 ALCAM ALDH2 ALDH4A1 ALPL AMOT AMPD3 AMZ1 ANPEP ANXA2 AOX1 APBA2 APOL1 ARHGAP24 ARHGAP29 ARHGAP31 ARHGAP42 ARHGEF28 ARHGEF4 ARNT2 ARRDC4 ARSG ARSJ ASPHD1 ATP10A ATP11A ATP2B4 ATP5F1B ATP8A1 ATP8A2 ATP8B1 ATP9A ATPAF1 B4GALT5 BABAM2 BACE2 BEST1 BMP6 BNC2 BRI3BP C1S C21orf58 C2CD2 C5AR1 CA12 CACNA1C CACNB2 CADM4 CADPS2 CAMK1 CAMK2D CARS2 CAT CATSPERB CCDC159 CCDC80 CCDC97 CCNA2 CCNB3 CD163 CD163L1 CD200 CD2AP CD82 CDH11 CDH13 CDK1 CDKL1 CELSR1 CEMIP CENPC CENPN CFAP58 CFAP69 CFH CHST15 CIDEC CILK1 CLCN4 CLSTN3 CMTM4 CNN3 CNTNAP2 COL12A1 COL24A1 COL4A3 COL4A4 COL5A3 COL8A1 COL8A2 COLEC12 COLGALT2 COQ2 CORIN CPD CPEB2 CPNE4 CPNE8 CPS1 CREB5 CRLF1 CRYBG1 CS CSGALNACT1 CSRP1 CTC1 CTNNAL1 CTNNBIP1 CTSB CTSL CXCL6 CXCL8 CYLD CYP24A1 CYP2U1 DAG1 DAPK1 DCBLD1 DCLRE1B DCN DDR1 DDX60 DENND2B DENND3 DGKB DHCR24 DMD DNAH5 DNAJC3 DOCK10 DOK5 DPP4 DPYSL2 DRAM1 DTNBP1 DUSP16 DYNC1I1 DYNC2H1 E2F1 E2F2 EBF1 EBF3 EDEM1 EDIL3 EEIG2 EEPD1 EFEMP1 EFL1 EFNB2 EFR3A EGFR EHD1 EHD2 EMC1 EMP2 ENOX1 EPHA2 EPHX1 EPSTI1 ERCC6 ERGIC1 ERN1 ERRFI1 ESYT1 EXT2 FAM20C FAM216B FAP FAT3 FAXDC2 FBLN5 FBN1 FBXO32 FBXO42 FCHSD2 FERMT2 FGD6 FGFR2 FHOD1 FMN1 FMNL2 FMO2 FMO3 FNDC1 FSTL1 GAB2 GALNT1 GALNT18 GAS6 GCH1 GCKR GCLC GFPT2 GFRA1 GHR GLI2 GLI3 GLIPR2 GLIS1 GLOD4 GLT1D1 GPC4 GPD1L GPI GRAMD1A GRIK2 GSAP GSDMB GSN GSR GYS1 H2AC6 HACD1 HACD2 HADH HCK HECA HECW1 HECW2 HEG1 HERPUD1 HHIP HIF1A HIF3A HIVEP2 HMCES HMCN1 HMOX2 HOMER2 HSD17B14 HSPA5 HSPG2 HTRA1 HYKK IFT43 IGDCC4 IGFBP5 IL13RA1 IL15RA IL1R1 IL1R2 IL36R IL4R IL6R IL7R IMPDH1 INHBA INSC IRAK3 ISM1 ITGA10 ITGA8 ITGB5 ITGBL1 ITPK1 ITPR2 JADE1 JAK2 JPT1 KANK1 KANK2 KCNG2 KCNH1 KCNJ6 KCNK2 KCNK3 KCNMA1 KCNQ5 KIF26B KIF7 KITLG KLF17 KLHL5 KLRD1 LAMA1 LAMB4 LAMC1 LEPR LFNG LGALS12 LIMD1 LIMK2 LIPE LIX1L LMO7 LPL LRMDA LRRC20 LSM11 LSP1 MACIR MAGI1 MAN2A1 MAP3K14 MAP3K5 MAP7D3 MATCAP2 MATN3 MBNL1 MCTP1 MCTP2 MCUB MDFIC MEGF10 MEGF8 MEIS3 MELTF MESD MET MEX3D MFSD2A MICALL1 MID1 MIDEAS MKX MME MOCOS MOV10L1 MROH9 MSR1 MTHFD1 MYO10 MYO1C MYOCD N4BP2 NAA20 NALCN NAMPT NAV1 NAV2 NDRG1 NEBL NEDD9 NEGR1 NFASC NFIB NFIX NFKBIZ NHSL1 NIBAN1 NID1 NLRC5 NLRP1 NLRP3 NOTCH3 NPAS2 NPC1 NQO1 NR1H3 NRCAM NRG1 NRP2 NSMF NTNG1 NUS1 OPTN ORC1 OSMR OTOGL PAPPA2 PARP12 PARP14 PARP9 PCBP3 PCDH18 PDE1C PDE3A PDE3B PDE5A PDE7B PDIA4 PDPN PDZD2 PELI1 PFAS PFKP PGAM5 PHC2 PHF19 PHLDB1 PID1 PIF1 PIGU PKIG PLA2G4C PLCB1 PLCD4 PLD1 PLEKHA2 PLEKHA5 PLSCR1 PLXDC2 PLXNA2 PLXNC1 PLXND1 POLR3F POMT1 POMZP3 POPDC3 PPARG PPARGC1A PPFIBP1 PPP1CB PPP2R5A PRDM2 PREX1 PRKG1 PRSS23 PRUNE2 PSTPIP2 PTK2B PTN PTPN12 PTPN2 PTPRE PTPRQ PTPRU PUS7L PXDN PYGM RAB27A RAD51AP1 RALGPS2 RAP2B RASGRF2 RAVER2 RBBP5 RBM47 RBMS3 RBPMS RCL1 RECQL4 RELB RETSAT REV3L RFLNA RFTN1 RHOF RHOQ RIMS1 RIPOR3 RNF144A RNF150 ROR1 RUBCNL RUNX2 SAMSN1 SASH1 SBNO2 SCN8A SCUBE3 SCYL3 SDC4 SELENBP1 SEMA3F SEMA6C SEPTIN11 SERAC1 SERPINB1 SESN1 SESN3 SETBP1 SH3PXD2B SHC2 SHC3 SHROOM2 SIDT2 SIPA1L2 SLC11A2 SLC14A1 SLC16A6 SLC1A3 SLC22A15 SLC25A20 SLC29A4 SLC2A5 SLC38A2 SLC39A14 SLC39A8 SLC6A9 SLC7A7 SLC9C1 SLCO5A1 SLFN5 SLIT2 SLIT3 SMAD6 SMAD9 SMOC1 SMYD3 SNTB2 SNX24 SORBS1 SORCS2 SPARC SPATA22 SPEF2 SPOCK1 SPON1 SPTBN1 ST3GAL5 ST6GAL2 STARD13 STAT1 STAT4 STAT5A STEAP2 STON2 STRIP2 STS STX3 SULF1 SUPT3H SUSD6 SWAP70 SYNE2 SYTL2 TANC2 TBC1D2B TBKBP1 TBL1XR1 TC2N TENT5A TEX9 TFDP1 TGFB2 TGFBR3 THBS1 THEMIS2 THRA TIAM2 TICRR TIPARP TLN2 TMEM132B TMEM175 TNC TNFRSF19 TNIK TNIP1 TNS1 TOX TOX2 TPCN1 TPST1 TRABD2A TRAF3 TRAIP TRANK1 TRHDE TRIM8 TSC22D1 TTF2 UST UXS1 VAC14 VANGL1 VCAN VCL VEGFC VWA5A WDR1 WIPI1 WNT5A WTAP WWC1 WWC3 WWTR1 XAF1 XXYLT1 YWHAQ ZC3H12C ZDBF2 ZFHX4 ZNF106 ZNF135 ZNF385B ZNF730 ZSWIM4

Column: 13287_2022_2792_MOESM4_ESM.xlsx-BMSC_specific-Supplementary_Table_3_Significantly_differentially_expressed_host_genes_of_circRNAs_in_induced_BMSCs_from_RiboMinus_RNase_R_data
Genes (1104): AACS AASS ABCA1 ABCA3 ABCA5 ABCA6 ABCA9 ABCB9 ABCC1 ABCC3 ABI3BP ACAT2 ACOT7 ACSL1 ACSS1 ACSS3 ACTR1B ADAM19 ADAM9 ADAMTS13 ADAMTS2 ADAMTS5 ADAMTSL1 ADCY7 ADGRL1 AEBP2 AEN AFF1 AFF2 AFG1L AK9 AKAP7 AKNA AKR1E2 ALDH8A1 AMN1 ANGPT1 ANGPTL4 ANK3 ANKAR ANKIB1 ANKRA2 ANKRD26 ANKRD42 ANKRD44 ANLN ANP32E ANTXR1 ANXA7 AP1B1 APBB1IP APCDD1 APEX1 APLF APOB ARHGAP22 ARHGAP26 ARHGAP28 ARHGEF7 ARID4A ARL15 ARL8B ARMC2 ARPC2 ARSG ARSJ ASAP1 ASH1L ASPM ASS1 ATF1 ATG4C ATIC ATP13A2 ATP8B1 ATP8B4 ATP9B AURKA AURKB AVEN AVIL AXL AZI2 B4GALT6 BBS9 BCL6 BEST1 BICRAL BIN1 BLM BMAL2 BMPER BMPR1B BNIP3L BOC BRAF BRD9 BRWD1 BTBD8 BUB1 BUB1B BZW2 C12orf56 C19orf47 C1QTNF1 C1RL C1S C1orf198 C20orf96 C21orf58 C2orf42 C2orf76 C3 C5 CACYBP CADM3 CAND2 CAP1 CAPG CAPN2 CARD6 CARF CARM1 CATSPERB CATSPERE CBFA2T2 CBR4 CBX5 CCDC102B CCDC126 CCDC137 CCDC146 CCDC148 CCDC150 CCDC171 CCDC22 CCDC40 CCDC66 CCDC69 CCDC7 CCHCR1 CCNA2 CCNB1 CCND1 CCNF CCNQ CCPG1 CCT3 CCT6A CCT6B CCT8 CCZ1B CD2AP CD44 CDC14B CDC20 CDC25C CDC5L CDC6 CDCA2 CDCA8 CDH2 CDK1 CDK14 CDK2AP1 CDKL4 CDKN3 CDR2L CEMIP CENPE CENPH CENPI CENPO CENPU CEP112 CEP131 CEP162 CEP164 CEP170 CEP55 CEP70 CEP72 CEP78 CEP85 CEP85L CERK CERS6 CFAP70 CFH CFLAR CGNL1 CHAF1A CHAF1B CHCHD3 CHD7 CHEK1 CHSY1 CIP2A CIT CKAP2 CKAP2L CLEC2D CLIP4 CLNS1A CLSPN CMTR1 CNIH3 COL11A1 COL12A1 COL13A1 COL21A1 COL6A3 COPS7A CPAP CPD CPEB3 CPLANE1 CPM CPQ CREBRF CREG1 CRISPLD2 CRLF1 CROCC CRYBG1 CSGALNACT2 CTNNBIP1 CTPS1 CTSC CTSZ CUX1 CWF19L1 CXCL8 CYBRD1 CYFIP1 CYP27A1 CYP2R1 CYTH1 DAPK2 DAPK3 DARS1 DBF4B DCBLD2 DCLK2 DCN DCTN1 DCUN1D4 DDAH1 DDX23 DDX59 DENND10 DENND1A DENND2B DENND4A DENND5B DEPDC1 DEPP1 DEPTOR DGKA DGKE DHCR24 DHCR7 DHX16 DHX8 DIAPH3 DIPK1A DLGAP5 DMGDH DNAAF11 DNAH7 DNAI4 DNAJC6 DNASE1L1 DNMBP DNMT1 DOCK10 DOCK11 DPF3 DPP9 DPY30 DPYD DRC8 DTL DUSP4 DYNC2H1 DYNC2I1 DYNC2LI1 E2F1 EARS2 EBF1 ECM2 ECPAS EFCAB13 EFCAB6 EFNB2 EHBP1 EHMT2 EIF4G1 EIF4G2 EIF4H EIF5B EIPR1 ELF1 ELF2 ELK3 ELOVL6 EMB EMC2 EMC8 ENO1 ENPP1 ENSA EP300 EPAS1 EPB41L2 EPDR1 EPHA2 EPHA4 EPHB2 EPHB4 EPS15 EPSTI1 ERCC6L2 ERLIN1 ESCO1 ESCO2 ESPL1 ESYT1 EVI5 EXO1 EXOC6B EYA1 EZR FADS2 FAIM FAM110B FAM114A2 FAM168A FAM168B FAM194C FAM20C FANCA FANCB FANCD2 FANCI FBL FBLN1 FBLN5 FBXL13 FBXO32 FBXW7 FCF1 FCHO2 FDFT1 FGD4 FGF5 FGGY FHIP1A FHL2 FIRRM FKBP5 FLACC1 FLVCR2 FNDC3B FOSL1 FOXM1 FOXO1 FOXO3 FOXRED1 FRMD5 FRMD6 FRY FSCN1 FSIP1 FTO FUNDC1 GALK2 GALNT10 GALNT15 GALNT18 GALNT7 GARIN1A GAS2L3 GBE1 GCH1 GCLC GCNT1 GDAP2 GEN1 GFRA1 GGH GGT5 GIN1 GINS1 GJC1 GLCCI1 GLIS2 GLIS3 GLTP GLUL GNAI1 GNAI2 GNB1 GNL3L GNPNAT1 GOLGA2 GOT2 GPC6 GPHN GPR137B GRB2 GRK3 GRK4 GSE1 GSS GTF2E1 GTSE1 GUSB GYG2 H2AC6 HAPSTR1 HAUS8 HDGFL2 HECW1 HELLS HELQ HHIP HIPK3 HIVEP3 HK1 HMBOX1 HMGA2 HMGB2 HMGCR HMMR HNMT HNRNPAB HNRNPR HOMER1 HPS5 ICA1 IFNGR1 IFNGR2 IFT74 IFT81 IFTAP IL16 IL18R1 IL1R1 IL21R IMPG2 INCENP INPP4B INPP5F INSC INSR INTU IQCJ-SCHIP1 IQGAP3 IRAK3 IRAK4 ITGA1 ITGA5 ITGA7 ITM2B ITPKC ITPR1 JAK2 JPH2 JPT1 KANSL1L KCNG1 KCNG2 KCNK3 KCNQ5 KCNT2 KDM2B KDM4C KDM7A KIAA0825 KIAA1217 KIAA1549L KIF11 KIF13B KIF14 KIF15 KIF16B KIF23 KIF26B KIF27 KIF2C KIF4A KIFAP3 KIRREL3 KITLG KLHDC1 KLHL24 KLHL29 KLHL3 KMT2B KMT5A KNL1 KNSTRN KNTC1 KPNA5 KRABD5 KREMEN1 LACTB2 LAMA2 LAMA4 LAMB1 LANCL2 LARP4 LAS1L LBP LBR LCTL LDLRAD3 LEMD2 LIG1 LIMCH1 LIMD1 LIMK1 LIMS2 LMBRD1 LMLN LMNB1 LMNB2 LMTK2 LPAR1 LPAR3 LPCAT1 LPXN LRGUK LRP8 LRRC37B LRRC43 LRRC59 LRRC8A LRRC8B LSM4 LYN LYPLA1 LYPLAL1 LYST MAD2L2 MAGOH MAK16 MAN1A1 MAOA MAP2K4 MAP2K5 MAP2K6 MAP3K13 MAP3K5 MAP3K8 MAP4 MAP7D1 MAP9 MAPKBP1 MAPRE3 MARCHF4 MARK4 MAST3 MCC MCM3 MCM4 MCM5 MCM9 MCUB MDFIC ME1 MED16 MEIS3 MET METAP1 METTL13 METTL17 METTL25 MFGE8 MICAL2 MID2 MIOS MIPOL1 MIS18A MKS1 MLEC MLF2 MLLT3 MLYCD MMD MME MMP28 MMS22L MORC2 MORC3 MORN2 MOV10L1 MOXD1 MROH9 MRPL45 MRPL47 MSH3 MSN MTCL1 MTMR2 MTSS1 MUSK MVK MYBBP1A MYBL1 MYBL2 MYH9 MYO19 MYO1B MYO1D MYO1H MYO6 MYOM1 N4BP2L2 NAA50 NAALADL2 NACC1 NAV1 NCAPD2 NCAPG NCAPG2 NCAPH NCLN NCOA1 NCOA5 NCS1 NDUFS6 NECAP2 NECTIN1 NEIL3 NEK1 NEK11 NELFB NEMF NEMP1 NETO1 NF2 NFATC3 NHERF1 NIBAN2 NIPAL2 NOC2L NOC4L NPAS2 NPAS3 NPHP1 NPR3 NR2F1 NRAS NRBP1 NRCAM NRG1 NRIP1 NTAN1 NTN1 NTN4 NUAK1 NUCKS1 NUDT1 NUF2 NUP188 NUP43 NUP93 NUTF2 ODF2 OGFOD1 OIT3 OLFML2A OPTN ORC1 OSTM1 OVCH1 P4HA3 PACSIN2 PAICS PAK1 PAMR1 PAPPA PAPSS1 PARD3B PARVB PASK PBK PBLD PCDH19 PCGF6 PCMTD1 PCSK6 PDE4DIP PDE8A PDGFRL PDZRN3 PEF1 PFAS PFKFB4 PFKL PFKP PGAM5 PHC3 PHF19 PHF21A PHRF1 PIBF1 PICALM PIF1 PIK3C3 PIK3CB PIK3CD PIK3R1 PIN1 PKIG PKM PLAG1 PLCL1 PLEKHM1 PLEKHM3 PLOD1 PLPP4 PLS3 PLXDC2 PLXNA4 PMS1 PNMA2 PNPLA8 PNRC1 POFUT1 POLD1 POLDIP2 POLI POLQ POLR1B POP1 POP7 POSTN PPIB PPIH PPIL4 PPIL6 PPL PPM1F PPME1 PPP1R18 PPP1R7 PPP1R9B PPP2R3A PPP6R1 PPWD1 PRDM5 PRIM1 PRKD1 PROS1 PROSER2 PROSER3 PRPF6 PRPS1 PRPS2 PRSS12 PSEN1 PSMB2 PSMB5 PSMC2 PSMC3 PSMC4 PSMD11 PSMD13 PSMD2 PSMD4 PSPH PTBP3 PTCHD4 PTGFR PTGIS PTGR1 PTK2 PTPA PTPN12 PTPN13 PTPRF PTPRG PTPRM PUS7L QTRT2 RAB11FIP1 RAB31 RABEP2 RABGAP1 RABGGTB RACGAP1 RAD51AP1 RALA RALGAPA1 RANBP17 RANGAP1 RAP2B RARS1 RBFOX2 RBKS RBM19 RBM39 RCC2 RCL1 RECQL4 REPS2 RERE RETREG1 RFC2 RFWD3 RFX3 RGS22 RHBDD1 RHOBTB3 RIC8A RIMS3 RIN3 RIPOR3 RLF RMDN2 RNF170 RNF180 ROR2 RORB RPAP1 RPAP2 RPS3 RPS6KA3 RRBP1 RREB1 RRM1 RRP7A RSF1 RSRP1 RTKN RUBCN RUNX2 RUVBL2 SACK1D SAE1 SAT1 SATB2 SCARA3 SCD5 SCFD2 SCUBE2 SDHB SEC14L2 SEMA4B SENP6 SERPINF1 SERPING1 SESTD1 SETD2 SEZ6L2 SF3B2 SF3B3 SFPQ SFXN1 SGCD SGO2 SH2B3 SH3BP5L SH3PXD2A SH3RF3 SHKBP1 SHOC2 SHPRH SHROOM2 SIPA1L2 SIRAL2 SIRT5 SIRT6 SKA1 SKP2 SLAIN2 SLC19A1 SLC19A3 SLC20A1 SLC22A3 SLC35E4 SLC35F2 SLC36A1 SLC38A9 SLC39A9 SLC41A2 SLC5A6 SLC71A2 SLC7A1 SLC7A2 SLC8A1 SMAGP SMARCA5 SMC1A SMC2 SMC4 SMTN SMURF2 SNRNP200 SNRPA SNRPD2 SNX17 SOBP SORBS2 SOX13 SOX5 SP100 SPAG1 SPAG16 SPATA6 SPATA6L SPDL1 SPIDR SPINDOC SPOCK1 SPPL3 SPSB1 SPTBN5 SPTLC2 SQSTM1 SRF SSH2 ST3GAL4 ST6GAL1 ST6GAL2 ST6GALNAC5 ST7L STAT3 STC2 STIM1 STK17B STK3 STPG2 STXBP4 STXBP5 STYXL1 SULF2 SUMF1 SUSD1 SUSD6 SUV39H2 SVEP1 SWT1 SYNJ2 SYT11 TAB1 TACC3 TACO1 TAF4B TAGLN2 TANK TASP1 TBC1D31 TC2N TCEA3 TCEANC TCF3 TCOF1 TDP1 TDRD3 TEAD2 TENM2 TET1 TFIP11 TG TGFB2 THNSL2 THOP1 THRAP3 THRB TIMELESS TIMM22 TIMM44 TIMMDC1 TIPE3 TKT TM2D1 TMCC1 TMCC2 TMEM135 TMEM214 TMEM232 TMEM33 TMEM44 TMLHE TMPO TMTC1 TNFRSF21 TNK2 TOGARAM1 TOMM40 TOP2A TOP6BL TPCN1 TPD52L2 TPI1 TPM1 TPM3 TPM4 TPST1 TPX2 TRABD2B TRAF2 TRAIP TRAM2 TRANK1 TRAPPC9 TRIM16 TRIM2 TRIM59 TRIP13 TRIQK TRMT11 TRMT61B TRPM7 TSEN2 TSGA10 TSHZ2 TSLIG3B TSPAN18 TSPAN5 TTBK2 TTC39C TTF2 TTK TTLL1 TUFT1 TXNL4A TXNRD3 TYMS UBA1 UBASH3B UBE2C UBE2E2 UBE2K UFD1 UGP2 UHRF1 UHRF2 UNC45A USP33 USP5 UTP25 UTY VASP VAT1L VAV2 VCP VDAC1 VGLL3 VIT VOPP1 VPS13A VPS13B VPS13D VPS37A VWA8 WASF3 WDR1 WDR19 WDR31 WDR4 WDR44 WDR62 WDR76 WEE1 WHAMM WIPF2 WNT5B WSB2 WWP2 XPO6 XRCC6 XYLT1 YPEL2 YWHAE YWHAQ YY1AP1 ZBTB20 ZBTB38 ZC3H13 ZCCHC7 ZDHHC2 ZFAND4 ZFAND6 ZFY ZMYM4 ZMYM5 ZNF202 ZNF292 ZNF367 ZNF423 ZNF438 ZNF444 ZNF514 ZNF521 ZNF608 ZNF823 ZNF880 ZNHIT1 ZYG11A
